Paper: PMC6684084 (part 1 of 3)
Source: Rummagene, which extracts columns of genes from supplementary tables. Genes are given as human symbols even where the study used another organism, and not in the table's order.

Column: pntd.0007589.s008.xlsx-Upstream_Regulator_ML_signature-2000-2017_QIAGEN_All_rights_reserved
Caption: = 8.36, and “Th1 and Th2 activation pathway” (-log10 p-value = 6.01 (Fig 1B; **S2 Table**)  Ingenuity Pathway Analysis of M. leprae induced gene signature and WGCNA modules.(XLSX)  Click here for additional data file
Genes (9): HERC5, IRF7, ISG15, NUPR1, PROC, S100A8, STAT1, TNFSF10, USP18

Column: pntd.0007589.s007.xlsx-M_leprae_induced_gene_sig-ALDH7A1P4
Caption: and 48h post-infection (Fig 1A), of which 2,107 were upregulated by >1.5-fold change (FC) (**S1 Table**)  M. leprae induced gene signature and WGCNA modules.(XLSX)  Click here for additional data file
Genes (1568): ABCA7, ABCC1, ABCC3, ABCD1, ABHD12, ABHD16B, ABHD4, ABHD5, ABHD8, ABI3, ABTB1, ACADS, ACAP2, ACE, ACIN1, ACO1, ACOT2, ACOT9, ACP5, ACSL1, ACSM5, ACVR1, ADAM12, ADAM17, ADAM28, ADAMDEC1, ADAMTSL4, ADAR, ADD3, ADGRE2, ADGRL1, ADIPOR1, ADPRS, ADRA2B, AFAP1L1, AFDN, AGAP3, AGO4, AGRN, AHI1, AHRR, AIFM2, AK5, AKAP17A, AKR1B1, AKR1C3, AKT1S1, AKT3, ALAS1, ALCAM, ALDH1A2, ALDH2, ALDH3A2, ALK, ALKBH7, ALOX15B, AMY2B, AMZ1, ANG, ANGEL1, ANGPT2, ANKDD1A, ANKRA2, ANKRD6, ANO5, ANPEP, ANXA1, ANXA9, AOX1, AP1S3, AP3S2, AP5B1, APBB1, APBB2, APOA2, APOBEC2, APOBEC3A, APOBEC3F, APOBEC3G, APOBR, APOE, APOL1, APOL2, APOL3, APOL6, APOM, APOO, ARG2, ARHGAP17, ARHGAP25, ARHGAP27, ARHGEF10L, ARHGEF11, ARHGEF12, ARHGEF18, ARHGEF40, ARID3A, ARID5A, ARID5B, ARMC7, ARMC9, ARRDC2, ARSK, ASAH1, ASB14, ASCL2, ASMTL, ASPHD1, ASRGL1, ATF4, ATF5, ATG13, ATG14, ATG16L2, ATG2A, ATG2B, ATG4D, ATN1, ATOSA, ATOSB, ATOX1, ATP10A, ATP11B, ATP13A1, ATP13A3, ATP1B4, ATP2A3, ATP2B4, ATP2C1, ATP6AP1, ATP6AP2, ATP6V0D2, ATP6V1A, ATP6V1B2, ATP6V1F, ATP6V1H, ATP8A1, AUH, AXL, B2M, B4GALT1, BAALC, BACH1, BAG1, BAIAP2L1, BAK1, BAMBI, BANP, BATF2, BAZ2A, BBC3, BBLN, BBS5, BCAS3, BCL2L11, BCL3, BCO2, BHLHE41, BLOC1S2, BLTP3A, BLZF1, BMAL2, BMERB1, BMF, BMP1, BMPR2, BPGM, BRD2, BRMS1L, C15orf62, C1GALT1, C1S, C1orf122, C1orf198, C1orf21, C1orf226, C21orf91, C2orf92, C3orf62, C4orf33, C6orf62, C8orf76, C8orf82, C9orf72, CA11, CA2, CAB39L, CACFD1, CADM1, CALCOCO1, CALHM6, CAPN7, CARD14, CARMIL1, CASP3, CASP7, CAVIN3, CBARP, CBLB, CBLN3, CBR3, CBX4, CBX6, CBX7, CC2D1A, CCDC102B, CCDC146, CCDC152, CCDC17, CCDC174, CCDC57, CCDC69, CCDC88A, CCL13, CCL18, CCL22, CCL23, CCL24, CCL5, CCL7, CCL8, CCNA1, CCND2, CCPG1, CCR5, CD109, CD163L1, CD274, CD38, CD40, CD44, CD5, CD52, CD72, CD80, CD84, CDC42EP2, CDC42EP3, CDH23, CDK14, CDK17, CDK18, CDK9, CDKN1B, CDKN1C, CDS2, CEBPB, CENATAC, CEP135, CEP68, CERT1, CES1, CFLAR, CGAS, CHD2, CHD6, CHI3L1, CHIT1, CHKA, CHMP4B, CHMP5, CHRNB1, CHST11, CHST12, CIC, CIMAP1B, CIRBP, CIRSR, CISH, CKB, CLCF1, CLCN7, CLEC12A, CLEC1A, CLEC1B, CLEC2B, CLEC2D, CLEC4A, CLEC4D, CLEC4E, CLEC7A, CLIP4, CLK1, CLK3, CLK4, CLMN, CLN8, CLU, CLUH, CMKLR1, CMPK2, CMTM8, CMTR1, CNIH3, CNNM2, CNNM4, CNOT12, CNP, CNTF, COASY, COL11A2, COL23A1, COL24A1, COL5A3, COL6A1, COL6A2, COQ8A, COXFA4L3, CPEB4, CPM, CPNE6, CPTP, CRABP2, CREBRF, CRIM1, CRTC2, CRY1, CRYBA1, CSF1R, CSF2RA, CSF2RB, CSGALNACT2, CSPG4, CSRNP1, CSRNP2, CSRP2, CST7, CTDSP2, CTNNBL1, CTSC, CTSF, CTSK, CTSL, CTSO, CTSS, CTTN, CTTNBP2, CWF19L1, CXCL1, CXCL10, CXCL11, CXCL12, CXCL16, CXCL5, CXCL8, CXCL9, CXCR4, CXorf38, CYB561, CYB561A3, CYB5D1, CYB5D2, CYB5R2, CYB5R4, CYGB, CYLD, CYP1B1, CYP27A1, CYP27B1, CYREN, CYTH1, CYTH3, CYTIP, DAGLA, DAPK1, DAPP1, DBP, DCAF4L1, DCAF8, DCBLD1, DCP1A, DCSTAMP, DCUN1D2, DDB1, DDHD1, DDI2, DDIT4L, DDX43, DDX60, DDX60L, DEDD2, DENND1B, DENND5B, DEPP1, DGCR2, DHRS11, DHRS9, DHRSX, DHX58, DICER1, DIP2B, DIPK1A, DLGAP4, DMXL1, DMXL2, DNAJA1, DNAJB2, DNAJB4, DNAJB9, DNASE2, DNM3, DOCK3, DOCK4, DPEP2, DPP4, DPYSL3, DRAP1, DRC2, DSC2, DSTYK, DTX3L, DTX4, DUSP10, DUSP14, DUSP16, DUSP5, DYNLT1, DYRK2, DYRK3, EAPP, EEF1AKMT3, EID3, EIF2AK2, ELF2, ELF4, ELL2, EMILIN1, ENTHD1, ENTPD5, EOGT, EPB41, EPGN, EPHB2, EPHX1, EPM2AIP1, EPOP, EPSTI1, ERAP2, ERBIN, EREG, ERF, ERMAP, ERN1, ETV6, ETV7, EVA1B, EVI2B, EWSR1, EYS, F2R, FABP4, FADS3, FAM110A, FAM151B, FAM20A, FAM20C, FAM8A1, FARP1, FAT2, FBRS, FBXL14, FBXL17, FBXL19, FBXL20, FBXO25, FBXO32, FBXO6, FBXW5, FCHO2, FFAR2, FGD2, FGD6, FGFR1OP2, FGL2, FHIP2A, FJX1, FMNL3, FN1, FNBP4, FOLR1, FOLR3, FOSL2, FOXO1, FOXO4, FRAT1, FREY1, FRY, FTH1, FUCA1, FURIN, FUT4, FUT7, FXR2, FYN, FZD2, FZD7, GABARAP, GABARAPL1, GADD45G, GAK, GAL, GARIN1A, GAS2L1, GATAD2B, GBE1, GBP1, GBP2, GBP3, GBP4, GBP5, GCC2, GCH1, GCHFR, GCLC, GCLM, GCNA, GIGYF1, GIMAP1, GJB2, GK, GLA, GLRX, GLS, GM2A, GMIP, GMPR, GNA12, GNPTAB, GOLGB1, GOLPH3L, GPATCH3, GPC4, GPD2, GPNMB, GPR137, GPR141, GPR157, GPR162, GPR35, GPR68, GPX4, GRAMD1A, GREM1, GRINA, GRK6, GRN, GSAP, GSDMD, GSG1, GSN, GSR, GSTM3, GSTM4, GSTO1, GTF2B, GTF2I, GTF2IRD1, GTPBP1, GTPBP2, H6PD, HAPLN3, HAVCR1, HBP1, HDAC5, HDHD3, HEBP1, HECTD1, HEG1, HELB, HELZ2, HERC4, HERC5, HERC6, HERPUD2, HESX1, HEXB, HEXD, HEXIM1, HFE, HIGD1C, HIRA, HIVEP1, HIVEP2, HK2, HK3, HLA-A, HLA-B, HLA-C, HLA-DMB, HLA-DOA, HLA-DQA1, HLA-DQA2, HLA-E, HLA-F, HLA-G, HMG20B, HMGN5, HNRNPU, HOMER1, HORMAD1, HPGD, HPS4, HS3ST2, HS3ST3B1, HSBP1L1, HSD11B1, HSD17B14, HSPBAP1, HYCC2, ICAM1, ICOSLG, IDO1, IDS, IER5L, IFI27, IFI30, IFI35, IFI44, IFI44L, IFI6, IFIH1, IFIT1, IFIT2, IFIT3, IFIT5, IFITM1, IFITM10, IFITM3, IFNK, IFT27, IGFBP6, IGSF6, IGSF8, IKBKE, IL10RA, IL13RA1, IL15, IL15RA, IL17RA, IL18BP, IL1R1, IL1R2, IL1RN, IL20RB, IL23A, IL27, IL2RA, IL3RA, IL4I1, IL7, IL7R, ILRUN, INPP5K, INPPL1, INSL6, IQCK, IQSEC2, IRAK3, IRF1, IRF2BP1, IRF5, IRF7, IRF9, IRS2, ISCU, ISG15, ISG20, ITGA3, ITGA5, ITGAV, ITGB3, ITGBL1, ITM2B, ITPKC, JADE2, JAK2, JAK3, JAKMIP2, JMY, JUND, JUP, KANSL3, KAT5, KBTBD2, KCNA10, KCNA2, KCNA3, KCNAB1, KCNE1, KCNJ1, KCNJ5, KCNMA1, KCTD11, KCTD4, KCTD7, KDM4B, KDM5B, KDM7A, KEAP1, KHNYN, KIAA0040, KIAA0319, KIAA0513, KIAA0930, KIAA1958, KIFC3, KITLG, KIZ, KLC4, KLF13, KLF9, KLHDC2, KLHDC8B, KLHL12, KLHL21, KLHL24, KPNA5, KYNU, LAMA2, LAMB1, LAMC1, LAP3, LASP1NB, LDLRAP1, LEAP2, LGALS3, LGALS3BP, LGALS9, LIF, LILRB1, LILRB2, LILRB4, LMBR1L, LMO4, LPAR1, LPXN, LRP10, LRP12, LRPAP1, LRRC28, LRRC8A, LRRFIP2, LRRK2, LSMEM1, LSR, LSS, LXN, LY6E, LYN, LYSMD2, LYZ, MAD2L2, MADD, MAFK, MAGEF1, MAMDC4, MAN2A2, MAOA, MAP1A, MAP1LC3A, MAP3K10, MAP3K12, MAP3K2, MAP4K3, MAP7, MAPK8IP3, MAPRE3, MARCKSL1, MARF1, MARK4, MAST3, MASTL, MAX, MBD2, MBP, MCOLN2, MCOLN3, MCRIP2, MCU, MDM2, ME1, MECP2, MED13, MED15, MED25, MEFV, MEGF11, MEGF6, MEI1, MEPCE, METTL15, MFN1, MFSD12, MGAT1, MGLL, MICAL1, MICALL1, MICALL2, MID1IP1, MIEF2, MIIP, MINDY1, MINK1, MITF, MLKL, MLLT6, MMACHC, MME, MMP14, MMP19, MMP2, MMP24OS, MMP7, MMP9, MNMIP1, MOV10, MPP1, MRAS, MRC2, MREG, MRPL12, MRPS6, MRTFB, MSANTD3, MSC, MSL3, MSRB1, MT2A, MTHFR, MTMR3, MUC20, MVB12B, MVP, MX1, MX2, MXD1, MYBPH, MYD88, MYL5, MYL9, MYO1B, MYOZ1, N4BP1, N4BP2L1, N4BP2L2, NACC1, NADK, NADK2, NAPA, NATD1, NAV1, NBL1, NBN, NBPF10, NBPF11, NBPF8, NBPF9, NCEH1, NCF1, NCF2, NCK1, NCKAP1, NCOA1, NCOA2, NCOA3, NCOA4, NDRG2, NDST1, NECAP1, NECTIN2, NECTIN4, NEK4, NEK7, NES, NEURL3, NFATC1, NFE2L2, NFE2L3, NFKBIE, NFXL1, NHSL3, NIBAN2, NICOL1, NID1, NKG7, NLRC5, NLRP1, NMB, NME8, NMI, NMT2, NOSIP, NOTCH3, NOXA1, NPC1, NPEPPS, NPIPA1, NPIPB4, NPR1, NR1D2, NR1H3, NR3C1, NRIP3, NSUN3, NT5C2, NT5C3A, NUAK2, NUB1, NUPR1, NXF1, OAS1, OAS2, OAS3, OASL, OAZ2, OCSTAMP, OGFR, OLFML2B, OLR1, OPTN, OR5B21, OSBPL5, OSGIN2, OTUD7B, OVGP1, OXER1, P2RY11, P2RY8, PACC1, PADI2, PALLD, PAN3, PAPLN, PARP10, PARP11, PARP12, PARP14, PARP15, PARP6, PARP9, PATL1, PAX8, PBLD, PCGF5, PCIF1, PCMTD1, PCSK5, PDCD1, PDCD1LG2, PDE1B, PDE4B, PDE4DIP, PDE7A, PDGFB, PDGFC, PDGFRL, PDLIM7, PDPN, PDXDC1, PDZD9, PEDS1, PELI1, PELI2, PELI3, PEX39, PFKFB3, PGD, PHACTR2, PHACTR4, PHETA1, PHF1, PHF11, PHF13, PHKA1, PHLDA3, PHOSPHO1, PHTF1, PIGB, PIK3IP1, PILRA, PIM1, PIM3, PINK1, PIP4K2C, PITHD1, PIWIL4, PKN2, PLA2G4C, PLA2G7, PLAC9, PLAGL1, PLCL1, PLD3, PLEKHA1, PLEKHF1, PLEKHG3, PLEKHM2, PLEKHM3, PLEKHO1, PLK3, PLPP3, PLSCR1, PLXNA1, PML, PNMA1, PNPLA2, PNPT1, PODXL, POLR2A, POU2F1, PPARGC1B, PPBP, PPFIBP2, PPM1B, PPM1E, PPM1H, PPM1K, PPP1R12A, PPP1R12C, PPP2R3A, PPP3CC, PPTC7, PRKAG2, PRKAG3, PRKCH, PRKD2, PRLR, PROC, PROS1, PRPF40B, PRRG1, PRXL2B, PSEN2, PSMB10, PSMB9, PSME2, PSTPIP2, PTAFR, PTGDS, PTGER2, PTGIR, PTGR1, PTK2B, PTPN1, PTPN12, PTPN6, PTPRC, R3HDM4, RAB11FIP1, RAB11FIP4, RAB12, RAB13, RAB5IF, RAB9A, RABAC1, RABGAP1L, RAD9A, RAF1, RAI14, RALA, RANBP9, RAPGEF1, RAPSN, RARRES1, RASAL1, RASAL2, RASGRP1, RASGRP3, RASL11B, RASSF3, RASSF7, RASSF8, RB1CC1, RBBP6, RBCK1, RBM3, RBM43, RBMS2, RDH10, RDH14, RDX, REC8, RELB, REPIN1, RERE, RETREG1, RFTN1, RFX8, RGS16, RGS20, RHBDD2, RHBDF1, RHBDF2, RHD, RIC1, RICTOR, RIGI, RILPL2, RIPK1, RIPK2, RIPOR3, RIT1, RNASEK, RND3, RNF114, RNF13, RNF144B, RNF19A, RNF19B, RNF213, RNF24, RNF31, RNPC3, ROGDI, RPS19BP1, RPS6KA2, RPS6KA5, RPUSD1, RRAD, RRAS2, RSAD2, RSRP1, RTCB, RTL5, RTP4, RUBCN, RUMY1, RUNX2, RUNX3, RUSC2, RWDD2A, S100A12, S100A8, S100A9, S1PR2, SACK1G, SAMD4A, SAMD9, SAMD9L, SAMTOR, SAT1, SAV1, SBF1, SBNO2, SCAND1, SCG5, SCO2, SDC1, SDC2, SDCBP, SDS, SEC14L1, SEC22B, SEC61A2, SECISBP2L, SECTM1, SEL1L3, SELENON, SELENOP, SEMA3A, SEMA3C, SEMA4A, SEMA4D, SEMA6B, SEMA7A, SEPHS2, SERINC2, SERPINE3, SERPING1, SERTAD1, SESTD1, SETD1B, SETDB2, SFI1, SFT2D2, SGCG, SGPP2, SGSH, SGTB, SH2D3C, SH3PXD2B, SHFL, SHOX2, SIGLEC1, SIK3, SIPA1L2, SIRPA, SIRT1, SIRT7, SLAMF1, SLAMF7, SLC12A8, SLC15A3, SLC16A10, SLC16A3, SLC17A5, SLC18B1, SLC1A3, SLC22A1, SLC22A15, SLC22A4, SLC23A2, SLC25A28, SLC25A29, SLC26A11, SLC27A3, SLC29A1, SLC2A4, SLC2A6, SLC30A1, SLC30A3, SLC30A4, SLC31A1, SLC31A2, SLC35E3, SLC35G2, SLC36A4, SLC38A2, SLC39A13, SLC39A8, SLC3A2, SLC41A2, SLC43A2, SLC44A1, SLC44A2, SLC45A4, SLC49A3, SLC49A4, SLC4A2, SLC6A12, SLC6A16, SLC6A6, SLC6A8, SLC7A11, SLC8B1, SLC9B2, SLFN5, SLU7, SMAD7, SMAP2, SMARCD3, SMCHD1, SMIM14, SMOX, SMPD2, SMTNL1, SNAI3, SNN, SNX10, SNX18, SNX27, SNX33, SNX8, SOD2, SORBS3, SOS1, SOX13, SP100, SP110, SP140, SP140L, SP3, SPAG9, SPARC, SPATA13, SPATA7, SPATS2, SPATS2L, SPHK1, SPHK2, SPIRE1, SPMIP2, SPPL2A, SPSB1, SPTAN1, SQOR, SQSTM1, SRC, SRD5A1, SRSF5, SSB, SSTR2, ST18, ST3GAL1, ST3GAL4, ST3GAL5, ST6GALNAC6, STAC2, STAP1, STARD10, STAT1, STAT2, STAT4, STEAP3, STK24, STK38, STRADA, STRBP, STRIP2, STRN3, STX11, STX17, STX3, STX4, STX5, STX7, STXBP5, SUCLA2, SUCNR1, SYCP3, SYNGR1, SYNJ2, SYT15, TAGLN, TALDO1, TAP1, TAP2, TAPBP, TARS3, TASL, TBC1D15, TBC1D17, TBC1D2, TBC1D24, TBC1D2B, TBC1D30, TBC1D9, TBK1, TBKBP1, TBX19, TBX21, TCIRG1, TCP11L2, TCTN2, TDP2, TDRD3, TDRD6, TDRD7, TDRD9, TEC, TEF, TEKTIP1, TENT2, TENT4A, TENT5A, TESK1, TESK2, TFAP2C, TFCP2L1, TFEC, TFPI, TGFBI, TGIF2, TGM2, THBS1, THBS3, THEMIS2, THRB, TIE1, TIFAB, TIMP3, TIPARP, TLDC2, TLE1, TLK1, TLK2, TLR8, TMED8, TMEM102, TMEM114, TMEM117, TMEM119, TMEM121B, TMEM123, TMEM132A, TMEM138, TMEM140, TMEM144, TMEM164, TMEM176A, TMEM176B, TMEM255A, TMEM255B, TMEM268, TMEM63A, TMEM70, TMEM81, TMEM88, TMT1A, TNFAIP2, TNFAIP6, TNFRSF14, TNFRSF18, TNFRSF4, TNFSF10, TNFSF13B, TNFSF18, TNFSF9, TNIK, TNIP1, TNK2, TNNI2, TNNT1, TNS3, TOM1, TOM1L2, TOP3A, TOR1B, TOR3A, TOR4A, TPM2, TPRA1, TPST1, TRADD, TRAF2, TRAF3, TRAFD1, TRANK1, TREML1, TREX1, TRIM14, TRIM21, TRIM22, TRIM25, TRIM26, TRIM33, TRIM38, TRIM5, TRIM54, TRIM56, TRIM6, TRIP10, TRMT5, TRPM4, TSC22D1, TSC22D2, TSEN34, TSKU, TSNARE1, TSPAN17, TSPAN3, TSPAN33, TSSK4, TTC21A, TTC28, TTC39B, TTC7B, TTLL3, TTYH2, TUBA4A, TUBG2, TUFT1, TULP4, TUT7, TXK, TXN, TXNRD1, TYMP, UBE2D1, UBE2L6, UBE2V1, UBE2Z, UBTD1, UBXN6, UBXN7, UCHL1, UCK1, UFD1, ULK1, UNC5A, UNC5B, UNC93B1, UNK, UNKL, UQCC5, USF1, USP11, USP12, USP15, USP18, USP2, USP30, USP54, UTRN, UVRAG, UVSSA, VAMP1, VAMP5, VASH1, VMAC, VMO1, VNN2, VOPP1, VPS9D1, VRK2, VSIG10, VWA5A, WARS1, WASHC2C, WASL, WBP1L, WDR19, WDR45, WDR91, WFS1, WHRN, WIPI1, WTAP, WWC3, XAB2, XAF1, XRN1, YPEL3, YPEL4, YPEL5, ZBED1, ZBED6, ZBTB18, ZBTB22, ZBTB33, ZBTB40, ZBTB43, ZBTB46, ZBTB7A, ZC3H11A, ZC3H12A, ZC3H12C, ZC3H3, ZC3H7A, ZC3HAV1, ZCCHC14, ZCCHC2, ZCWPW1, ZDHHC20, ZER1, ZFAND2B, ZFAND4, ZFAND5, ZFP91, ZFYVE16, ZMIZ2, ZMYM2, ZMYND15, ZNF107, ZNF200, ZNF219, ZNF251, ZNF267, ZNF277, ZNF358, ZNF366, ZNF385A, ZNF496, ZNF580, ZNF589, ZNF618, ZNF629, ZNF687, ZNF697, ZNF704, ZNF746, ZNF804A, ZNFX1, ZNG1A, ZNRF2, ZRANB1, ZSCAN16, ZZEF1

Column: pntd.0007589.s007.xlsx-DarkOliveGreen_Module-SLC25A13
Genes (426): ABCF1, ABHD17A, ACKR4, ADARB1, ADNP2, ADO, AFG3L2, AGO2, AHNAK2, ALDH16A1, AMZ2, ANAPC2, ANKH, ANKRD11, ARAF, ARFGAP3, ARHGAP10, ARID3B, ARL4C, ARL5B, ARRB2, ARSG, ASTL, ATAD3B, ATP5MJ, ATXN2L, B3GALT2, B3GNT7, BAG3, BAG6, BCL2A1, BCL3, BCOR, BEND3, BHLHE40, BIN1, BIRC2, BIRC3, BLMH, BRMS1, BTBD19, C1QA, C5AR1, CAMKK2, CAMSAP1, CBARP, CCDC9, CCL20, CCRL2, CD44, CD58, CD81, CD83, CDK11B, CDKN1A, CELSR1, CEP170B, CHD7, CHLSN, CHMP1A, CHMP1B, CHRAC1, CHST15, CHSY1, CIAO2B, CIB1, CLN8, CNOT9, CNTROB, COL3A1, COMT, COPS9, CREM, CST3, CTSA, CTSB, CXCL2, CYB561D1, CYSTM1, DCAF4, DCHS1, DCTN1, DCUN1D3, DDX39A, DDX54, DHX34, DLL1, DNAJB5, DNAJB6, DNPH1, DOLK, DOT1L, DPH1, DPP7, DSE, DUS3L, DUSP2, DUSP5, ECE1, EHD1, EIF4H, ELAC1, ELK1, ELK3, ELL, ELOVL7, EMC9, EMD, EML2, EMP3, ESYT2, ETV3, F3, FAAP100, FAM107B, FAM174C, FAM50A, FCAR, FGD5, FHOD1, FLII, FLVCR2, FN3KRP, FOSL1, FTSJ1, FXYD5, G0S2, GAB2, GADD45B, GATAD2A, GEM, GLIS3, GLRX2, GMEB2, GNA13, GNPTG, GOSR1, GPR132, GPR35, GPSM1, GRHL1, GSDME, GTPBP6, GUK1, H1-0, H1-10, HABP4, HCAR2, HIVEP1, HMGXB3, HNRNPC, HNRNPH2, HNRNPL, HNRNPM, HOMER2, HOOK3, HPCAL1, HSPB1, IBA57, ICAM1, ICOSLG, ID2, ID3, IFT22, INCA1, INF2, INSIG1, IPPK, IQSEC1, IRAK1, IRAK2, IRGQ, ITGAX, ITGB8, JARID2, JUNB, KANK1, KBTBD8, KCTD10, KDM6B, KIF1B, KLF10, KLF11, KLHL26, LANCL2, LAPTM5, LDHAL6B, LENG8, LFNG, LIF, LMF2, LMTK1, LRFN4, LRRFIP1, LSM3, MAFF, MAMLD1, MAP1S, MAP2K3, MAP3K8, MAPK6, MAPKAPK2, MAST2, MB21D2, MCRIP1, MED14, MED29, MELTF, METRNL, MGMT, MIDN, MIER2, MLLT11, MLST8, MRFAP1, MRPL41, MRPL52, MRPS17, MRPS22, MUTYH, MYO1G, NAA50, NANOS1, NCOR2, NCR3LG1, NCS1, NDRG1, NELFCD, NFKB1, NFKB2, NFKBIA, NFKBID, NNAT, NPHP4, NR4A3, NRBP2, NRDE2, NTMT1, NUBP1, NUBP2, NUMA1, NUP188, OLR1, P2RX4, PDCD1, PDGFA, PDGFB, PDXK, PER1, PER2, PFDN5, PFKL, PHLDA1, PHLDA2, PHLDB1, PIK3R5, PIM3, PIN1, PINLYP, PKD1, PLAUR, PLD6, PLEK, PLEKHG2, PLK3, PLPP5, PLXNA3, PMEPA1, PMPCA, PNRC1, PPAN, PPIF, PPP1R15A, PPP2CA, PPRC1, PRDM8, PRR13, PRR33, PRRC2A, PRXL2C, PSMA6, PSMA7, PSMD9, PUF60, PURB, PUS1, PYCR3, PYGB, PYROXD1, QPCTL, R3HCC1, RAB7A, RAI1, RALGDS, RALY, RARA, RASSF5, RCAN1, REL, REX1BD, REXO1, RFX2, RGCC, RGS16, RHEB, RIMKLB, RIPPLY3, RNASE10, RNF141, RNH1, RPGR, RPL36AL, RPTOR, RRP1, RTL8C, RUNX1, RUNX3, S100A10, SAMD4B, SAP30BP, SCAMP4, SDE2, SDSL, SELENOH, SEMA6B, SENP3, SERTAD1, SERTAD2, SF3A1, SF3A2, SH2B3, SH3GL1, SH3TC1, SIK1, SIRT6, SKI, SKIL, SLC11A2, SLC16A6, SLC22A4, SLC25A26, SLC25A44, SLC2A1, SLC2A4RG, SLC39A3, SLC66A2, SLC7A5, SLCO4A1, SMAD7, SMARCA4, SMARCB1, SMIM12, SNAI1, SNX9, SOCS3, SP2, SPAG1, SPATA2L, SRA1, SRGN, SSBP3, SSBP4, STK11IP, STK40, STX1A, SUPV3L1, SURF2, SZRD1, TAF4B, TAMALIN, THBS1, THOC6, THRAP3, TIPARP, TIPE3, TMC6, TMEM120B, TMEM18, TMEM44, TMEM51, TMEM88, TMSB10, TNF, TNFAIP3, TNFAIP8, TNFRSF12A, TNIP2, TRAF1, TRAPPC6A, TREH, TRIM36, TSPO, TSSC4, TTYH3, TUBB6, UAP1, UBE2I, UBIAD1, UBL5, UPP1, UQCC4, UQCR11, USP36, USP4, VMA22, VPS18, VPS37C, VPS52, WDR90, WHR1, YWHAZ, ZBTB17, ZBTB21, ZBTB5, ZC3H12A, ZG16B, ZHX2, ZMIZ1, ZNF134, ZNF256, ZNF275, ZNF428, ZNF597, ZNF598, ZNF783, ZNF787

Column: pntd.0007589.s007.xlsx-Sky_Blue_Module-NFYA
Genes (169): ABCA7, ACAP1, ADA2, ADD3, AHI1, AKIRIN1, ALDH1A1, ALKBH5, ANAPC4, ANKHD1, ARG2, ARHGAP32, ARNT, ASB1, ATP8A1, CAMK2D, CCDC91, CCNG1, CENPC, CEP70, CHD3, CHPT1, CMTM8, CNNM3, COQ10A, COX20, CPAMD8, CREG1, CXCR4, CYB5R2, DAG1, DCUN1D1, DNAAF11, DNAJB9, DNAJC2, DPEP2, EIF1AY, EPB41, EPDR1, EPHB6, ERI1, EVI2A, FDX1, FKBP9, FLRT2, FRRS1, FRS2, GDE1, GFPT1, GNS, GOLM2, GPNMB, GPRC5D, HES6, HEXA, HPS3, HSPA13, HTR2B, HTRA4, HVCN1, IFT81, IK, IL17RB, INPP5F, INSR, IPO13, ITGA6, KCNJ5, KDM3A, KIAA0232, KIF13B, KIF16B, KLHL11, KRABD3, LINS1, LIPA, LNX2, LTA4H, MAFG, MAN1A1, MAP2K1, MBTPS1, MCOLN1, MED13L, MFHAS1, MON2, MPC1, MRPL55, MTMR1, N4BP2, NAPRT, NBPF1, NCBP3, NGLY1, NLRP1, NOXA1, OCEL1, OPN1SW, ORMDL3, OSBPL8, OTUB2, PABPC1L, PCGF1, PCMTD2, PCNX4, PDE3B, PDK1, PELI3, PIAS2, PIM2, PIP4P1, PITHD1, PLXDC2, PPM1L, PPP4R3A, PRCP, PRKAR1A, PTGR3, PTPMT1, RAB11FIP1, RAB11FIP5, RABEP1, RANBP10, RBM48, RBM7, RC3H1, RHOBTB2, RIOK3, RMDN2, RRM2B, SEC61A2, SELENOP, SERPINI1, SHOC2, SKIC2, SMIM18, SMYD2, SNX29, SOAT1, SPART, SRSF11, STAG1, STAG3, STRBP, SUDS3, SULF2, SYVN1, TBC1D10C, TDRD9, TKT, TLR7, TMEM181, TMEM263, TUT7, TXNDC16, UBAP1, UBR5, UBXN4, UGCG, UPF3B, USP32, VNN2, YTHDF3, ZC3H11D, ZFC3H1, ZNF24, ZNF589, ZNF713, ZZZ3

Column: pntd.0007589.s007.xlsx-AntiqueWhite4_Module-BAD
Genes (107): ACVR1, ADAM17, AFF4, APBA3, ARRDC2, ATF4, ATP6V1E1, AXIN1, BANP, BORCS7, BRF2, C22orf23, CAVIN1, CCDC107, CCDC88C, CDC42EP4, CDKN2AIP, COQ10B, CPSF7, CRY1, CRYL1, CYB5D1, CYTH3, DYSF, EDC4, EGLN2, ELOF1, EPM2A, ERN1, FAM3C, FKBP8, FNIP2, FOXO1, GABARAP, GABARAPL2, HAGHL, HDAC11, HLA-DMA, HS3ST2, IFI30, JAK1, JMY, KCTD4, MAP1LC3B, MFGE8, MICAL1, MPC2, MYO18A, NDUFB10, NPIPA1, NSMAF, PADI2, PDPR, PEX11G, PHYKPL, PIGG, PIP, PKD2L1, PLAAT4, PLGLB1, PNKP, PNMA1, PPP1R37, PRR19, PRXL2B, PSAP, PWWP2B, RABIF, RING1, RPAIN, S100A6, SETD5, SIGLEC15, SLAIN2, SLC16A5, SLC22A15, SLC25A23, SMARCD3, SPIN1, SPMIP2, STX18, TAF7, TEPSIN, TLE5, TMEM134, TMEM38A, TMEM91, TNFRSF14, TNFRSF8, TRAF3, TRIOBP, TSC22D2, TUBB1, TUFT1, TYK2, UBE2V1, USP38, VAT1, ZBTB1, ZBTB4, ZCCHC14, ZFYVE27, ZNF136, ZNF154, ZNF281, ZNF350, ZNF699
